Paper: PMC3951401
Gene lists read by software from the paper's tables and supplementary files (Rummagene). Names were converted to human gene symbols, whatever the organism studied; row order is not kept.

Column: pone.0091466.pdf-3-Unnamed_0
Genes (24): GSK3B TRIM37 NUMB NIN PDGFA CIRBP MACF1 TNC ZMYND8 ELK1 GTF2H1 FAT1 ADGRL2 ACTB CD151 EIF4A2 DRC4 PACSIN2 ADD3 CD44 UBE2V1 CTNND1 FNBP4 THSD1

Column: pone.0091466.s013.xls-deFuse-gene1; pone.0091466.s013.xls-deFuse-gene_name1
Caption: reads in the two samples. Although various results were generated by deFuse and TopHat-Fusion (**Table S6**)  Gene fusions output by deFuse and TopHat-Fusion. (XLS)  Click here for additional data file
Genes (10): RGPD2 ERGIC3 ZNF33A ADRB2 HMGN3 PEBP1 CMTM4 P4HB ANKRD30BL CHAMP1

Column: pone.0091466.s013.xls-TopHat-Fusion-gene1; pone.0091466.s013.xls-TopHat-Fusion-geneid1; pone.0091466.s013.xls-TopHat-Fusion-name1
Genes (5): STIP1 PGK1 RPA3 DENND4C PCBD2

Column: pone.0091466.s014.xls-sheet1-Table_S7_Drug-resistant_genes; pone.0091466.s014.xls-sheet1-Unnamed_1
Caption: that genes associated with DNA repair and apoptosis pathway were dysregulated in UCB samples (**Table S7**)  Drug-resistant genes. (XLS)  Click here for additional data file
Genes (40): XAF1 ABCC3 ERCC5 BCL2L1 CYC1 POLK RPA1 ERCC1 GSTP1 MT1E MLH1 REV3L CASP3 ABCB1 MT4 MT2A POLH ABCC2 RPA2 BCL2 RPA3 ERCC3 TP53 XPC ERCC4 ABCC1 MSH2 XPA ABCC6 MSH6 CASP9 POLI MAD2L2 SLC31A1 RPA4 XIAP MT3 PMS2 BIRC5 REV1

Column: pone.0091466.s012.xlsx-Sheet1-Table_S5_qRT-PCR_valication_of_six_differential_splicing_genes; pone.0091466.s010.xlsx-Sheet1-Table_S3_qRT-PCR_validation_of_five_differentially_expressed_genes_fold_change_cancer_sample_vs_non-cancer_sample
Caption: perform qRT-PCR validation in the eleven additional patients used in differentially expressed gene validation (**Table S5**)  qRT-PCR valication of six differential splicing genes. (XLSX)  Click here for additional data file
Genes (5): EXOSC10 EXOSC9 EXOSC2 EXOSC8 EXOSC6

Column: pone.0091466.s011.xls-raw-Ensembl_gene_id
Caption: next detected the differential splicing events (DSEs) between UCB and non-tumor samples using MISO (**Table S4**)  Differential splicing events. (XLS)  Click here for additional data file
Genes (359): ARVCF ST6GALNAC4 MVP ANAPC11 RPS2 TNFSF13 ATP6V0D1 RAB11FIP1 ANAPC5 ZNF687 AAMP PGPEP1 F3 SLC25A4 NDUFS7 BACE2 ATXN2 PLEKHM2 QARS1 EEF1G TJAP1 RABGEF1 ABHD11 RPS8 SIRT3 SLC10A7 ZWINT IGFLR1 CNOT4 TRMT1 USO1 MCL1 CENPS-CORT DDX39A TNC BICD2 GUK1 NFYC SLC7A6 STX2 MDM2 TMEM41A EIF3L SGSM3 PLPP1 SFSWAP PACSIN2 TCERG1 SUPT20H YTHDF1 ANKHD1 RNF181 HNRNPD MACF1 MRPS6 IL17RC SF1 GALT KRIT1 PI4KB ACTB RPL32 MAZ PTGR1 SMARCC2 MSTO1 RELA ZNF232 MOK ZNF83 ZNF384 SEC31A EIF4G1 AKR1A1 CIRBP NKIRAS2 CD44 MIMS1 SLC11A1 DRG2 BECN1 SPON2 ORMDL1 IQGAP2 PIP4P1 FTH1 TSC22D3 ARHGEF25 ATF4 FUZ MAP4 PCOLCE ALDOA REPIN1 LYPLA2 PAM TOP3B RAB5IF VPS18 PGGHG ATP6V0E2 ZNF75D ATP6V0A1 IGLL5 RBM26 GTF2H1 ADD3 EEF1A1 ZRANB2 NDUFV1 TREX2 GSTA4 CTNND1 DENND4B ELK1 LARP4B TCEAL9 LMBR1 PUM2 AUP1 SUPT7L RBM14 PTPRM SRSF2 CUL5 WAC COPA SLC35B3 SEPTIN8 SLC12A9 ACVR1 GPNMB ATRIP FAM204A BBS2 TSNAX LRP11 SPTAN1 PHB1 DRC4 PEX19 TTC14 H2AZ1 POLG THSD1 CANT1 SEC24C TUBGCP2 CD46 TRMU KIF13A COL4A5 FTL FYCO1 LRRC20 ALG11 CALCOCO1 POLD2 ARHGEF11 RAB28 CKAP2 TSPYL2 EPB41L1 COMMD4 FAT1 METTL23 GUSB ARL6IP4 ADGRL2 ARHGEF28 AGT MRPS18A CLTA TSSC4 FAM219B SCAF11 RHBDD2 SCRIB NIN ZGPAT WDR46 APOBEC3C HNRNPC RHOT1 WDR6 SIK3 ACTG1 MARK3 STAU1 TKT AKT2 EIF4A2 MAPKAPK2 RPS3 SLC15A4 KIAA1217 KNOP1 TMEM11 CLSTN1 PDGFA KCND1 COQ6 PEX2 CD68 ANKRD49 CAMLG HS1BP3 EPDR1 WDR13 MPPE1 LIMA1 DGUOK GSKIP ABHD17A CHD4 PPP1R35 SPOUT1 KRT18 DRC10 FMNL3 PITRM1 NUBP2 VPS29 FHIP2B NDUFB10 ZMYND8 UHRF2 ST3GAL1 NSFL1C ANGPT2 PCK2 RPRD2 DGKA PSMA6 ANGEL2 KMT2E SFXN4 NIF3L1 ERVK3-1 R3HDM1 RPL28 DHX32 SLMAP MED31 ANTXR2 ANKZF1 MICALL2 STAT6 EMC8 B4GALT3 NPNT CLCN3 SRSF7 UBE3B COLEC12 RAB6A TMUB2 OSTC RBM3 ARGLU1 KHDC4 RPLP1 BCLAF1 DCAF13 BRD8 ZNF789 LTAP1 SEMA4G COX4I1 LAS1L CUTA CENPT GSK3B VSIG4 OAT FXR1 SRSF5 UBE2V1 TIMM8B DDX17 SDR39U1 NUMB LRRC42 TRIM22 EIF3B SNRNP200 MANEAL SMPD4 TOR1AIP1 XPNPEP3 TPD52L1 PDCD2 TRIM37 RHOC TMEM59 FNBP4 HSP90AB1 RALGDS SET INPP5D CLEC2D ZFYVE27 CDK20 ZNF410 PDPR PAN2 DAZAP2 COASY MFSD12 TIMP1 GLG1 PRR13 ZSCAN25 ATXN7L2 ZNF207 EGLN1 ANKUB1 ARFGAP1 SRSF10 ALKBH3 NFE2L1 PXN SYNGR2 CYREN MRNIP XRCC6 TSPAN4 TUFM RBM25 ARMCX6 DALRD3 PFKFB3 CLDN12 FRMD4A TUBA1A GPX8 SERPINA1 PTAFR SGCE SEC22C CDK11A EMP1 DPH3 MRPL33 SNAP47 WARS1 ENTREP1 QKI NCOR2 NR4A1 RNF216 CD151 RPS3A RNF41 PHYKPL SMIM7 MAN2B1 HNRNPA2B1 REX1BD

Column: pone.0091466.s011.xls-raw-gene_symbol
Caption: next detected the differential splicing events (DSEs) between UCB and non-tumor samples using MISO (**Table S4**)  Differential splicing events. (XLS)  Click here for additional data file
Genes (364): PCOLCE BICD2 ZNF789 SET BECN1 COASY RAB11FIP1 DAZAP2 MANEAL COX4I1 ZNF83 NIF3L1 KMT2E SLC11A1 RALGDS CANT1 WDR6 RHBDD2 IL17RC TSSC4 THTPA MAN2B1 MAZ SFSWAP UHRF2 TJAP1 COL4A5 ARHGEF28 ZSCAN25 OAT TUFM PPP1R35 R3HDM1 MICALL2 LARP4B SCRIB TRIM37 PEX19 ZRANB2 PDGFA ALG11 ACTG1 CALCOCO1 SLC35B3 MARK3 CENPT RPS8 RPLP1 SUPT20H SEMA4G CLDN12 RPS3A ZGPAT SIRT3 SIK3 EGLN1 SGSM3 ALDOA SRSF2 GALT PHB1 XPNPEP3 PTGR1 POLD2 MACF1 NDUFB10 DENND4B EMP1 LRP11 ATXN7L2 PLEKHM2 MFSD12 ARFGAP1 CD44 SFXN4 PXN IQGAP2 EEF1G DXO LYPLA2 CUL5 SNRNP200 SLC10A7 XRCC6 SYNGR2 STX2 CYREN PTAFR FTL EIF3L CIRBP SEC22C POLG FUZ PFKFB3 ZNF687 PITRM1 ATP6V0E2 ANGPT2 NSFL1C DALRD3 INPP5D PAN2 KRT18 COQ6 LMBR1 MAP4 GSTA4 ATF4 PUM2 WDR13 SMARCC2 TRIM22 RPL32 NUBP2 FRMD4A SLC25A4 IGLL5 KHDC4 NFYC DDX39A EEF1A1 PACSIN2 RBM3 HNRNPA2B1 NR4A1 ATXN2 ABHD17A EIF4G1 ZNF410 MSTO1 MAPKAPK2 PCK2 FMNL3 TRMT1 ENTREP1 RNF216 BBS2 FTH1 RHOC TUBGCP2 TMEM41A TSPAN4 ANGEL2 EIF3B MRNIP FYCO1 TMEM59 SMPD4 RING1 MED31 DRG2 RPRD2 ZNF232 AKT2 SEC31A H2AZ1 TMEM11 FHIP2B WARS1 ARGLU1 NKIRAS2 SRSF5 TNC FAM204A RAB28 KIF13A UBE2V1 F3 TREX2 LTAP1 SLMAP PGGHG ARHGEF11 AKR1A1 THSD1 STRADA BRD8 PEX2 TOR1AIP1 GTF2H1 SF1 SDR39U1 FAT1 FNBP4 DGUOK HNRNPC SERPINA1 ZNF207 GUK1 TCERG1 LAS1L CENPS-CORT ADGRL2 SEC24C PTPRM BACE2 RPL28 ANKZF1 SCAF11 SYNRG USO1 EPDR1 TMUB2 ARMCX6 DHX32 ARVCF PIP4P1 DCAF13 RHOT1 ARHGEF25 ABHD11 RBM25 SLC7A6 CDK11A TSNAX CD46 NFE2L1 ACVR1 ADD3 ORMDL1 TPD52L1 STAU1 ATP6V0A1 PHYKPL REPIN1 PLPP1 SMIM7 TSPYL2 SRSF7 SUPT7L TUBA1A GSK3B UBE3B ANKUB1 GPX8 ZFYVE27 ANKRD49 DGKA CTNND1 RAB6A GUSB MDM2 EPB41L1 AUP1 TTC14 FAM156A CAMLG IGFLR1 KIAA1217 TBCE CLSTN1 OSTC SNURF RAB5IF ZNF75D PDPR BCLAF1 NPNT KRIT1 ANAPC11 VPS18 WDR46 NDUFV1 MRPL33 DDX17 TIMM8B GLG1 ALKBH3 FXR1 PAM VSIG4 CLCN3 CDK20 ST6GALNAC4 ANKHD1 TSC22D3 TOP3B VPS29 HS1BP3 PGPEP1 SPON2 COMMD4 MRPS6 NUMB DRC4 CUTA EMC8 REX1BD EIF4A2 HSP90AB1 LIMA1 AGT CD68 CNOT4 ZMYND8 CHD4 CD151 ZWINT MVP SNAP47 SLC12A9 B4GALT3 DPH3 SPOUT1 PRR13 SRSF10 KNOP1 ELK1 RBM14 ACTB MCL1 RPS3 TRMU SPTAN1 DRC10 NCOR2 YTHDF1 RPS2 MRPS18A ANTXR2 GSKIP AAMP RNF41 LRRC20 MIMS1 COPA RNF181 STAT6 RELA PI4KB GPNMB SLC15A4 KCND1 LRRC42 SEPTIN8 COLEC12 METTL23 NIN FAM219B ATRIP ATP6V0D1 HNRNPD ARL6IP4 CLEC2D PDCD2 CKAP2 QKI RABGEF1 ANAPC5 APOBEC3C ZNF384 NDUFS7 TIMP1 ST3GAL1 RBM26 MPPE1 SGCE TCEAL9 PSMA6 TKT CLTA TNFSF13 WAC

Column: pone.0091466.s011.xls-filtered-Ensembl_gene_id
Caption: next detected the differential splicing events (DSEs) between UCB and non-tumor samples using MISO (**Table S4**)  Differential splicing events. (XLS)  Click here for additional data file
Genes (174): SMIM7 RALGDS ZNF83 LRRC42 VPS29 TNC ALG11 MOK SF1 AKT2 LYPLA2 COMMD4 STAT6 UBE2V1 DPH3 QKI EIF3L FXR1 CDK20 NKIRAS2 ACTB RNF41 ACVR1 CANT1 PTPRM RNF216 KIF13A CLSTN1 PDGFA PACSIN2 DDX39A SIK3 BRD8 ADGRL2 ADD3 KRT18 IGFLR1 AKR1A1 MRPL33 TRMU DCAF13 MRNIP PLPP1 ANKRD49 SET LARP4B SEPTIN8 PSMA6 SLC35B3 GUK1 ANGPT2 ANKUB1 MVP SNRNP200 ABHD11 R3HDM1 GLG1 RHBDD2 FNBP4 DHX32 YTHDF1 PLEKHM2 CUTA KIAA1217 NUMB SYNGR2 MACF1 PRR13 ARHGEF25 LTAP1 MAPKAPK2 PAN2 ATXN2 DGUOK CENPS-CORT COQ6 ARHGEF11 MICALL2 GTF2H1 COL4A5 PDCD2 FTH1 TMEM59 RPLP1 MANEAL THSD1 CD151 DAZAP2 PDPR UBE3B SUPT20H XPNPEP3 DRC4 MED31 GSK3B VPS18 LRP11 ATRIP PEX19 SLC7A6 SLMAP TTC14 BBS2 ANAPC5 CD44 SLC12A9 CYREN NUBP2 PAM AUP1 SGSM3 TMUB2 DRC10 NFYC DDX17 CALCOCO1 SRSF7 SLC10A7 EPB41L1 EMC8 CIRBP FAT1 MDM2 GPX8 WDR13 NR4A1 PTGR1 CTNND1 RAB5IF BICD2 REPIN1 RPS3A H2AZ1 NIN RPS3 WDR46 INPP5D STAU1 ZNF207 STX2 ARMCX6 CNOT4 IGLL5 GALT ZMYND8 SMPD4 ELK1 ZRANB2 MIMS1 XRCC6 ARFGAP1 ZNF687 TRIM37 FTL ZNF789 SEC22C AAMP POLD2 FYCO1 ARL6IP4 ST6GALNAC4 RNF181 COX4I1 NIF3L1 NCOR2 EPDR1 TNFSF13 ORMDL1 EIF4G1 EIF4A2 BACE2 OSTC SRSF2 RPL28

Column: pone.0091466.s011.xls-filtered-gene_symbol
Caption: next detected the differential splicing events (DSEs) between UCB and non-tumor samples using MISO (**Table S4**)  Differential splicing events. (XLS)  Click here for additional data file
Genes (176): EIF3L NIN EIF4A2 NUBP2 LRRC42 FTH1 NR4A1 GSK3B CANT1 DPH3 CIRBP SEC22C WDR46 YTHDF1 SYNRG RALGDS ATRIP ALG11 KRT18 RPS3A ST6GALNAC4 SIK3 XPNPEP3 SF1 CNOT4 INPP5D MACF1 AKR1A1 PAN2 STAT6 TRMU PSMA6 GUK1 ELK1 VPS18 FAT1 ATXN2 ARHGEF11 PAM BACE2 WDR13 PTPRM MIMS1 GPX8 COQ6 ORMDL1 REPIN1 MED31 CENPS-CORT SRSF2 GALT PLEKHM2 ACVR1 MICALL2 LARP4B PRR13 ANAPC5 DDX17 SET ZNF789 CD151 RPL28 SMPD4 CALCOCO1 MDM2 STAU1 QKI CDK20 SLC10A7 MRPL33 EPDR1 ADGRL2 AKT2 TMUB2 SNRNP200 DHX32 UBE3B ARHGEF25 XRCC6 OSTC ABHD11 ZNF207 DGUOK RNF216 AUP1 SGSM3 RAB5IF KIF13A FTL NKIRAS2 DCAF13 TNFSF13 BICD2 ZMYND8 TNC NIF3L1 PDPR ZNF687 PDGFA GTF2H1 POLD2 CUTA SLC7A6 BRD8 ARMCX6 CTNND1 THSD1 COX4I1 PDCD2 MAPKAPK2 ARL6IP4 SUPT20H THTPA CYREN IGLL5 LTAP1 EIF4G1 DDX39A PLPP1 VPS29 NFYC EMC8 FNBP4 H2AZ1 SLC12A9 FXR1 ANKRD49 CLSTN1 PACSIN2 SMIM7 LRP11 SEPTIN8 ZRANB2 BBS2 SLC35B3 COMMD4 SYNGR2 RPLP1 NUMB RHBDD2 R3HDM1 COL4A5 RNF181 RNF41 MRNIP RPS3 ARFGAP1 TRIM37 LYPLA2 IGFLR1 DAZAP2 PTGR1 SRSF7 PEX19 FYCO1 GLG1 DRC4 AAMP EPB41L1 ANKUB1 ZNF83 MVP KIAA1217 TMEM59 NCOR2 ANGPT2 ADD3 CD44 TTC14 STX2 ACTB UBE2V1 SLMAP DRC10 FAM156A MANEAL

Column: pone.0091466.s011.xls-cancer-associated-Ensembl_gene_id; pone.0091466.s011.xls-cancer-associated-gene_symbol
Caption: next detected the differential splicing events (DSEs) between UCB and non-tumor samples using MISO (**Table S4**)  Differential splicing events. (XLS)  Click here for additional data file
Genes (37): CDK20 XRCC6 CANT1 TRIM37 MACF1 MDM2 FAT1 NCOR2 ZMYND8 ELK1 SET SIK3 THSD1 CIRBP GSK3B DRC4 ADD3 PACSIN2 CD44 FNBP4 UBE2V1 CD151 PDGFA GTF2H1 MAPKAPK2 MVP TNC NUMB ACTB NIN ADGRL2 EIF4G1 RNF216 RALGDS EIF4A2 CTNND1 AKT2

Column: pone.0091466.s009.xls-Sheet1-Table_S2_Primer_sequences
Caption: genes (PTPRF, MMP2, VEGFA, CDH1 and CLDN7) that were detected differential expression by Cuffdiff (**Table S2**)  Primer sequences. (XLS)  Click here for additional data file
Genes (10): PDGFA GAPDH CDH1 GSK3B NUMB MMP2 CD44 VEGFA PTPRF CLDN7
